Paper: PMC6756091
Source: Rummagene, which extracts columns of genes from supplementary tables. Genes are given as human symbols even where the study used another organism, and not in the table's order.

Column: 41388_2018_Article_465.nxml--RTK
Caption: approximately half of the RTKs have been reported to be cleaved by gamma-secretase (Table **1**)  RTKs reported to be cleaved by gamma-secretaseADAM10/ADAM17ADAM17MT-MMPADAM19ADAM10ADAM8MetalloproteasemetalloproteaseADAM8/ADAM10/ADAM17
Genes (23): EPHB3 FLT4 IGF1R MUSK AXL EPHB2 MET TYRO3 FGFR3 CSF1R EPHB6 FLT1 NTRK1 EPHB4 INSR PTK7 KDR FGFR4 RYK ERBB4 TIE1 NTRK2 MERTK

Column: 41388_2018_Article_465.nxml--Sheddase
Genes (5): ADAM10 MMP14 ADAM8 ADAM19 ADAM17
